Paper: PMC5580710
Gene lists read by software from the paper's tables and supplementary files (Rummagene). Names were converted to human gene symbols, whatever the organism studied; row order is not kept.

Column: supp_gr.219386.116_Supplemental_Table_S10.docx-1-Best_Match_Details
Caption: Supplemental Material
Genes (8): LHX2, SOX12, HOXA2, KLF1, PBX1, SMAD2, NKX6-1, PDX1

Column: supp_gr.219386.116_Supplemental_Table_S10.docx-2-Best_Match_Details
Caption: Supplemental Material
Genes (5): LHX2, HOXA2, HOXB4, GFI1, BRCA1

Column: supp_gr.219386.116_Supplemental_Table_S10.docx-6-Best_Match_Details
Caption: Supplemental Material
Genes (9): REST, ARID3A, LHX2, SOX3, MEIS1, PDX1, TCF3, HNF4A, HOXA2

Column: supp_gr.219386.116_Supplemental_Table_S3.docx-0-Known_motifs
Caption: Supplemental Material
Genes (18): SOX7, ZNF711, ALX1, E2F1, DHCR24, KLF7, NRF1, RFX7, TBX20, STAT6, STAT3, PDX1, MAZ, FEV, SREBF2, BHLHE40, FOXD1, ELK1

Column: supp_gr.219386.116_Supplemental_Table_S6.docx-0-Known_TF_binding
Caption: Supplemental Material
Genes (44): PAX8, SOX10, MEIS1, NFYB, MYB, SP4, NRF1, ASCL2, TFAP2A, MAFB, PBX1, MAFA, SOX12, GCM1, FOXD1, PAX7, HINFP, TCF12, YY1, CRX, HIC1, GSC, DHCR24, E2F3, SOX1, GATA5, TBP, ZSCAN4, KLF5, GMEB1, NFE2L1, RXRA, TFAP2C, PKNOX1, ESRRA, NKX3-1, KLF1, EHF, PBX3, ZBTB14, PKNOX2, E2F2, FOXH1, ELK1

Column: supp_gr.219386.116_Supplemental_Table_S4.docx-0-Known_motifs
Caption: Supplemental Material
Genes (13): MAFB, LHX3, SOX1, TCF3, HOXB4, EGR2, TEAD1, PKNOX2, SOX17, REST, ZNF354C, HNF4A, HOXA2

Column: supp_gr.219386.116_Supplemental_Table_S8.txt--Unnamed_0
Caption: Supplemental Material
Genes (12): TGIF2, TGIF1, PBX2, PBX3, PKNOX2, MEIS3, PBX1, PKNOX1, PBX4, MEIS1, MEIS2, HOXA1
